Paper: PMC11565125
Source: Rummagene, which extracts columns of genes from supplementary tables. Genes are given as human symbols even where the study used another organism, and not in the table's order.

Column: jgo-15-05-2252.nxml-Table_1-Symbol
Genes (7): UQCRC2, GAPDH, ATP5F1B, CYC1, ATP5PO, COX4I1, ATP5F1A

Column: jgo-15-05-2252.nxml-Table_2-Symbol
Genes (30): ATP5F1B, NDUFV1, NDUFS1, NDUFS2, ATP5F1A, NDUFA10, OXA1L, NDUFC2, ATP5MC2, UQCRC2, ATP4A, COX5A, NDUFA5, ATP5PO, COX5B, NDUFB8, NDUFC1, NDUFV2, ATP6V0A2, NDUFA2, ATP5MC1, NDUFA8, NDUFS4, COX6B1, CYC1, COX7A2L, COX4I1, COX4I2, COX6C, ATP5MC3
